Source: Rummagene, which extracts columns of genes from supplementary tables. Genes are given as human symbols even where the study used another organism, and not in the table's order.

Genes (19): CCL4, IL17A, CCL5, CCL3, IL7, IL4, IL6, IL10, IL6R, VEGFA, IL13, CXCL10, IL2, CXCL8, IL5, IL15, CCL11, IL9, CCL2
Column: v1.xml-Table_2-Biomarkers

Paper: PMC13709421
